Paper: PMC9962569
Gene lists read by software from the paper's tables and supplementary files (Rummagene). Names were converted to human gene symbols, whatever the organism studied; row order is not kept.

Column: sensors-23-01923.nxml--Fun
Caption: 30. The standard PSO, COBL, and SMCPSO algorithms were used in 20 independent tests. **Table 1**  Statistical summary of the best value, worst value, average value, standard deviation, mean absolute error, and search time for the PSO, COBL, and SMCPSO algorithms in relation to 15 multimodal test functions (F6–F20) recommended by the IEEE Evolutionary Computing Conference (CEC) 2013 [25] (the optimal solutions of the F6-F20 functions are −900, −800, −700, −600, −500, −400, −300, −200, −100, 100, 200, 300, 400, 500, 600, 700, respectively)F6F7F8F9F10F11F12F13F14F15F16F17F18F19F20
Genes (8): F8, F12, F10, F11, F7, MAMLD1, ATP5PF, F9
